Source: Rummagene, which extracts columns of genes from supplementary tables. Genes are given as human symbols even where the study used another organism, and not in the table's order.

Genes (6): KCNH2, CASQ2, SCN4B, DSP, KCNQ1, SCN5A
Column: JAH3-15-e050282-s001.pdf-1-Genes_Investigated

Paper: PMC13695826
